Paper: PMC8433134 (part 5 of 7)
Gene lists read by software from the paper's tables and supplementary files (Rummagene). Names were converted to human gene symbols, whatever the organism studied; row order is not kept.

Column: 41598_2021_97319_MOESM6_ESM.xlsx-semi-preserved_Rb-modules-Unnamed_29
Caption: lncRNAs hub genes were identified in preserved, non- and semi-preserved Rb-modules, respectively (Supplementary File **S6**)  Supplementary File S6
Genes (106): DOK7, FLI1, GALNT15, CKMT1A, SEMA4B, SLFN11, EGLN3, DLG2, HBP1, SPINK1, RCAN3, MELTF, ULK2, ITGB6, MUC20, WNT3A, FIG4, TRPV6, NIPSNAP2, DISP1, CIST1, RNASEL, DENND2B, ACAD10, TLR5, QSOX1, UPK3BL1, GPA33, PRXL2A, CDH26, FGD2, CDKN2B, N4BP2L1, IL12A, SOWAHB, NNAT, PCMTD1, ALOX15B, ANAPC10, CABLES1, GATM, ADGRF4, GAB3, EPS8L2, ATP10B, SLC27A5, SLC27A2, RHPN1, GABRP, ANXA8L1, ACKR4, ADA2, MEX3B, CYP2S1, BLNK, BRD7, CDH17, KCNN4, RIPK4, SLC28A3, SURF2, GALNT1, SLC34A2, PLXNB2, FOXP2, LAMB3, FSTL4, ANTXR2, HES2, OXTR, ANXA4, WTIP, TUFT1, BMP3, CYSLTR2, LAMC2, PPP1R14C, PLEKHG6, MID1IP1, LTA4H, TP53INP1, SLC6A15, RNF103, LAMC3, CEP135, ERCC4, NUAK2, PCMTD2, KANK1, SPTSSB, IL36R, TMEM139, WNT7B, RXYLT1, DUSP14, IL22RA1, SFRP4, ADAMTSL2, SLC5A8, RNF144A, BCAR3, SRARP, LAMA3, P3H2, S100A2, AGPAT2

Column: 41598_2021_97319_MOESM6_ESM.xlsx-semi-preserved_Rb-modules-Unnamed_33
Caption: lncRNAs hub genes were identified in preserved, non- and semi-preserved Rb-modules, respectively (Supplementary File **S6**)  Supplementary File S6
Genes (122): TMEM237, ZSCAN12, GGT5, DHCR24, UTP18, NOTCH2, POP1, AFG2A, PPP1CC, CBX5, HNRNPA2B1, FBLIM1, GJA1, GNL3, SLC35B4, SV2A, NIP7, MRPL15, SQLE, RYR1, ARHGEF9, PRRX1, SLC38A5, ANXA6, PIP4P2, FAM217B, SMC1A, CYP51A1, SNRPA, PRMT5, SFXN3, PTPRD, ALDH18A1, COL27A1, PRMT1, SLC25A37, COL11A1, NAT10, CAD, LMNB2, HELLS, RIOX2, HMGCS1, PLOD2, TIPIN, TBC1D8B, RSRP1, COL5A1, GCFC2, PDE4DIP, MCM2, NOP56, NT5C3B, CCDC88A, PRICKLE2, PYCR1, COL6A1, TUBA1B, FADS1, COL3A1, DNMT1, MCM5, COL1A1, RRM1, SPATS2, RAP1GAP2, INPP4A, TIPE3, FLVCR1, POLE2, ADAMTS9, CENPQ, CCP110, IBTK, FDPS, FUS, BMX, SLC35D4, POLR1G, SLC25A22, AMD1, FBL, RASSF2, PDS5B, SRSF3, MAP4K2, DHFR, SFPQ, ME3, MASTL, RUVBL1, DTL, PHF13, LAMA4, ATAD5, LDLRAD3, EARS2, NAF1, CCDC6, NLGN2, SRSF7, B3GNT6, WDR89, LRIG1, VCAN, COL6A2, TRERF1, SLC25A15, MAPK9, SOX8, BOLA3, S1PR3, ELOVL6, ATP8A1, RFWD3, OIP5, RRP8, NSDHL, GZF1, TCF19, DBT, PSMD10

Column: 41598_2021_97319_MOESM6_ESM.xlsx-semi-preserved_Rb-modules-Unnamed_37
Caption: lncRNAs hub genes were identified in preserved, non- and semi-preserved Rb-modules, respectively (Supplementary File **S6**)  Supplementary File S6
Genes (49): ZNF3, ZNF283, BTBD8, CLYBL, NPHP3, FBXO41, FBXL2, CC2D2A, PCYT1B, TOP3A, VAMP4, RNF214, CLCN2, PLEKHG5, FANCM, FBXO34, ATF7IP2, CLEC18C, PLCG1, PIGN, ALMS1, CCNJ, SMARCD1, AP1G2, MLLT1, FAN1, PWP1, SETDB1, HOXA9, MECR, MAP6D1, FECH, ZC3H8, ZNF599, PACC1, TAFAZZIN, ZFTA, ZFP90, NETO2, XPC, THAP8, KIF7, TXNDC16, ABCC5, ZNF496, THNSL1, ACAP3, RAD54B, VASH2

Column: 41598_2021_97319_MOESM6_ESM.xlsx-semi-preserved_Rb-modules-Unnamed_41
Caption: lncRNAs hub genes were identified in preserved, non- and semi-preserved Rb-modules, respectively (Supplementary File **S6**)  Supplementary File S6
Genes (41): KDM6B, KIAA1671, PLXND1, DDX54, GRAMD4, ZNF668, SHANK3, HTT, SLC33A1, GALT, ABHD8, ATP13A2, GTF3C1, NUMBL, PEAR1, NOC4L, TTYH3, MYPOP, SLC9A1, TWIST2, TXNRD1, SLC38A1, PDCD11, VAV2, HMBS, LRFN1, ZNF385A, SLC4A2, MAGED4B, ZDHHC8, SEPTIN5, COL7A1, HIC2, DPP3, ADCK2, ASB13, NHSL1, TTYH2, HS1BP3, ZDHHC5, AP1M1

Column: 41598_2021_97319_MOESM6_ESM.xlsx-semi-preserved_Rb-modules-Unnamed_45
Caption: lncRNAs hub genes were identified in preserved, non- and semi-preserved Rb-modules, respectively (Supplementary File **S6**)  Supplementary File S6
Genes (270): DOC2B, CFAP20DC, PDCD4, ALDH7A1, ARFGEF3, PLA2G12A, PTN, CBY1, KLK4, CARD10, ING4, SP4, RANBP17, FSBP, NPR2, PORCN, TRIM9, MIIP, CUTC, CRYZL1, ABHD14B, ECHDC2, ZNF365, PATJ, PRKCE, NELFA, STX10, LMO2, RTN4IP1, ACACB, USP27X, COLEC10, MYOC, ABCG2, LIFR, CBR4, SHLD2, TNFRSF11B, FAM107A, DOK4, JAM2, PTPRB, FAM219B, ANGEL1, PRKD3, FAM186B, RELL2, CAV2, WDR82, ZSCAN16, ZFP14, EXPH5, ZBED5, TMEM242, ANKRD29, ARL4A, ERLIN1, INTU, SWT1, ZFYVE9, LEF1, CDC23, PCDH19, CTSV, CDKN2C, TMEM106C, CTNNAL1, KDM6A, HAT1, ARHGAP5, TMEM200A, TMEM225B, LPIN3, CCDC184, AGTPBP1, SLC5A6, OGFOD3, RWDD3, ZC4H2, LDB2, RFC3, SGCG, SNAPC5, ESAM, ERG, PARS2, PLCB1, MYCBPAP, SPNS3, KERA, ARHGAP20, DNAJC27, DMXL1, LPAR6, ACER2, SEMA3A, HEMK1, UTRN, ZNF572, ANKRD45, PRRG2, PLEKHB1, MYRIP, CYB5R5, SH3TC2, RHBDL1, HACL1, RNLS, MRTFB, COQ7, FAM171A1, CHST9, FAABTP, TTC8, GLMN, MARVELD2, CPQ, ARL2BP, SMO, MGME1, CSAD, TLE1, PPCDC, TPD52L1, POLR3GL, LRBA, TENM3, PLA2G7, SHQ1, SNTB2, TCTN3, HIBCH, ZNF248, MCF2L, ZBTB3, RALGAPA1, TRPM3, KCNMB4, FIGN, IFT22, NEK1, CORIN, ADGRF5, GLB1L, TOR3A, HADHA, TMEM220, VPS36, CCDC171, HOXA11, ECM2, PODXL, HOOK1, MPND, CALML4, ZC3HAV1L, HOXA10, TMEM38A, XRCC2, NR2F1, NQO1, ACE, SEMA4F, GPM6A, ERCC6L2, TMEM42, NUP210L, KIAA1549, FSD1L, ZNF366, ATP7A, RHPN2, MORN4, DNAAF4, CD8A, ATXN10, HAUS4, VANGL2, NUDT14, MTA3, DNAL4, CZIB, CNTN1, DYNLT2B, TTC38, CYB5D2, USP54, NAALADL1, HEY1, MBNL3, ILDR1, ZNF793, ETV2, CLEC14A, MLH3, EMCN, SPTLC3, CIMIP2B, ZNF619, CYYR1, ZSWIM5, RORB, COBLL1, TDRP, ALX3, SAAL1, PLPP6, ZNF112, CDKL4, SLC44A3, ABLIM1, NUP37, ADGRL4, BRWD3, OCLN, SHROOM1, TAB3, LHFPL6, RPL26L1, HEPH, ITGA6, KLF11, CHRM2, B4GALNT1, CLEC3B, CRACR2B, TCFL5, SV2B, PHYKPL, ODC1, RBM20, RGL3, PDE11A, KDR, THOC7, SYT7, PPP1R36, SFXN5, CYB5A, DNMT3B, RUNDC3B, MYCT1, CD300LG, DMAC2L, EFNA5, RSRC1, TAF9B, GALNT11, HEY2, ATRX, INPP1, HHLA2, TCTN1, ANKRD46, PIP4K2C, CD8B, CCDC125, ZHX3, CDK5, GPR161, JCAD, STRIP2, WDR54, ADPRH, AFAP1L2, PMVK, ZNF512, NEK8, LRRC3B, POT1

Column: 41598_2021_97319_MOESM6_ESM.xlsx-preserved_Rb-modules-Unnamed_1
Caption: lncRNAs hub genes were identified in preserved, non- and semi-preserved Rb-modules, respectively (Supplementary File **S6**)  Supplementary File S6
Genes (71): PDZK1IP1, IRF6, CITED4, GIPC1, SLC23A1, TCTA, EFNA1, ITPRIPL1, CDH12, OSBPL10, B3GNT5, GARRE1, VSTM5, GLIS1, KCTD14, ZBTB7C, COQ10A, MYBPHL, CCN6, SEL1L3, CPTP, MTMR1, BMP4, GM2A, SPTBN2, ARRDC1, CEACAM1, BTD, BCAT2, GIPC2, BRF2, CORO2A, PPP2R2B, FAM3D, CPED1, DHRS3, ITGB4, TMED4, EMC9, RUNDC1, UNC93A, FHIP1A, CCDC120, ZNF750, CDH1, KLHDC7A, SEPTIN4, GJB4, LSR, TMEM125, DEGS2, PTPRF, LY6E, P2RY2, BAIAP2L1, SPINT2, ST14, RASAL1, DKK1, MAMDC2, MKRN2OS, TRIP10, LRP2, NRG2, ABCC3, PTPRU, ALDH3A2, ZFYVE21, NUMB, SIX1, NHERF2

Column: 41598_2021_97319_MOESM6_ESM.xlsx-preserved_Rb-modules-Unnamed_5
Caption: lncRNAs hub genes were identified in preserved, non- and semi-preserved Rb-modules, respectively (Supplementary File **S6**)  Supplementary File S6
Genes (138): SLC8A2, IKZF3, CD6, FIZ1, PTPRCAP, CD79A, LTA, FCRL5, SPIB, TRAF3IP3, ATP1A1, IL12RB1, ST6GALNAC2, VPREB1, VPREB3, TNFRSF13C, FCMR, CD3G, AGR3, GFI1, BHLHA15, TNFRSF4, LAX1, RGS3, SEPTIN1, LCK, TNFRSF17, GIMAP7, FRAT1, RINL, ZFYVE19, TBX21, KLF5, GRAP2, PVRIG, COA8, CD2, PARP10, PDCD7, UBASH3A, NCR3, SIT1, NLRC5, APOL3, SH2D2A, SH2D1A, THEMIS, TRIM14, ABCA13, LAT, P2RY10, EOMES, PTGDR2, CD27, GLYCTK, TNFRSF18, TMEM92, APLF, TMEM130, GIMAP4, KCNA3, AQP3, LTB, JCHAIN, SLC25A28, LAMP3, PLA2G2A, STAT4, CCR8, CYSLTR1, TIGIT, TMEM100, CCDC28A, SLC1A4, FCRLA, CD96, POU2AF1, CD79B, DENND2D, CLIP4, MZB1, TBC1D10C, TLDC2, GPR18, ZNF804A, GZMM, CD69, POMC, EYA2, LAG3, TOX2, ECI2, FCSK, TESPA1, MS4A1, ZNF831, NFKBID, CCDC196, RNASE4, EGFL8, MYOZ3, UBD, COA6, CST7, SOX10, CYFIP2, BLK, HEMK2, SLAMF1, CD5, ZNF853, IRF4, FOXS1, CTLA4, CD22, RIPPLY3, CCR10, ICOS, CD4, CD3E, GIMAP5, RAB37, ITPKA, IDO1, TMEM267, FNDC1, PTPN7, CXCR6, DERL3, SLA2, CDKN1B, CRTAM, HTR6, ITK, ACSS1, CD3D, CXCL13, IDNK

Column: 41598_2021_97319_MOESM6_ESM.xlsx-preserved_Rb-modules-Unnamed_9
Caption: lncRNAs hub genes were identified in preserved, non- and semi-preserved Rb-modules, respectively (Supplementary File **S6**)  Supplementary File S6
Genes (115): BUB1, ADAM33, SMC4, NCAPG, PLA2G2F, MKI67, ARHGEF39, PBK, MYBL2, RCOR1, SGO1, CCNB2, SACK1D, DOCK11, CKAP2L, RECQL4, CNTRL, SSTR1, ASPM, FBXO5, CDCA8, RACGAP1, TRPS1, QTRT1, STMN1, MDM4, FANCI, BRCA1, PLEKHA7, DLGAP5, KIF15, DUT, NCAPH, CENPA, RUMY1, E2F8, MELK, IL20RB, KIF23, MXD3, PCDH10, TOP2A, SYNJ1, KIF22, PLEKHH2, CDCA3, PCLAF, SYNE2, ZWINT, ALDH5A1, GEN1, KIFC1, PDE3A, EML1, MIS18A, PIMREG, ESPL1, LARP1B, KIF18B, TROAP, RAD51AP1, BIRC5, HNF1B, IQGAP3, MCM3, PLK4, CCNA2, FANCD2, ADGRG2, NCAPG2, CDC20, UBE2C, STIL, RAD51, ERCC6L, CENPF, SETDB2, CDCA2, PTTG1, BUB1B, PARP8, TPX2, ARHGAP11A, CKS2, ECT2, ORC1, SKA1, CEP55, NUSAP1, KIF20A, NEIL3, CHML, RASGRP1, SPAG5, NUF2, STMP1, NDC80, SUV39H2, CEP120, EZH2, KIF11, CENPW, SHCBP1, TSPAN18, KIF4A, CKS1B, AURKA, DLX3, CABP1, DGKB, CDC42EP3, ESCO2, STARD4, CEP57, NSD2

Column: 41598_2021_97319_MOESM6_ESM.xlsx-preserved_Rb-modules-Unnamed_13
Caption: lncRNAs hub genes were identified in preserved, non- and semi-preserved Rb-modules, respectively (Supplementary File **S6**)  Supplementary File S6
Genes (171): RPL13, RPL35, LCMT1, PRIM2, NAP1L1, TRAT1, FAM161A, RPL10, RPS4X, EIF2S3, RPS14, RPL27A, EEF1D, HADH, MRNIP, NOP53, EEF1B2, RPL11, TXNDC15, DDIT4L, SSR4, RPL36A, CYS1, RPL26, RPS3A, RPL36, RPS27A, RPS7, RPS23, PAQR7, DUSP10, NSA2, RPS8, MCTS1, NHEJ1, RPS6, TTC27, COPG2, DZIP1, RPL12, ACAD8, POC1B, POP7, KARS1, ETFA, RPSA, SERGEF, SMIM11, RPS18, WDR5B, RPS13, EIF3M, MCHR1, RPL24, RPL14, RPS5, RPS12, RPL5, RPL29, DIPK1A, LYPLAL1, FAM151B, RPS20, ATP5MC2, OFD1, NACA, WDSUB1, DHRS12, CXCR3, RPL27, STPG1, EIF3D, KNSTRN, TFCP2, TATDN1, RPS9, RPL37A, ARMCX2, MRPL10, AIMP1, MAP3K1, RPL3, RPL18, RPS29, NEURL2, METTL8, THBS4, RPL32, SEC14L3, NSMCE1, RPS15, EPM2A, NFKBIL1, AVEN, RTRAF, ARHGAP12, FADS2, SCN3B, GMNN, MYCL, NOL3, EEF1G, RPL38, STRADB, BBS2, RPS17, RPL37, RPL22, FZD3, PGR, SAMD12, EEF2KMT, FBXL16, RPL10A, KCNAB2, RPL8, RPL34, NME7, RPL23A, NRF1, DMTN, ERGIC3, FAU, MND1, RPL9, ATG14, SLC6A2, RPL17, EEF1A1, MVK, FAM229B, RPL13A, RPL30, DGKH, VSIG1, RPL21, MED21, UQCRH, RPL6, RPL7, RPS2, RPS19, RPLP0, LGI2, ASPN, TOMM20, NPAS2, RPL19, MAL2, CUEDC2, RPS21, SRD5A1, RPLP1, STYXL1, ITPK1, BTF3, FAM216A, AP5S1, CLTRN, RPL7A, RACK1, C5, RPS3, RPS10, GSTA2, EIF3E, RPL23, EIF3H, EIF3F, RPS24, RPS26

Column: 41598_2021_97319_MOESM12_ESM.xlsx-pink_module-Unnamed_19
Caption: cell cycle process, regulation of cytokinesis, DNA recombination and DNA biosynthetic process (Supplementary File **S12**)  Supplementary File S12
Genes (37): NPAS2, SRD5A1, HADH, ITPK1, PSMF1, CXCR3, NME7, SLC2A5, GSTA2, ATG14, VPS25, EIF3E, SSR4, MVK, NACA, NHEJ1, AHCY, CSNK2A2, THBS4, BCKDHA, SLC6A2, IL15, POLR3C, DGKH, RPS6, UQCRH, PRIM2, C5, FADS2, MAP3K1, FOXM1, PGR, FZD3, RFNG, STRADB, IMMP2L, MTFMT

Column: 41598_2021_97319_MOESM13_ESM.xlsx-pink-Unnamed_19
Caption: preserved Rb-modules and were similar to the results of the relevant modules (Supplementary File **S13**)  Supplementary File S13
Genes (27): NHEJ1, POP7, SLC6A2, ITPK1, HADH, GSTA2, MAP3K1, NPAS2, PGR, NME7, NACA, SSR4, UQCRH, THBS4, PRIM2, SRD5A1, C5, EIF3E, FADS2, KARS1, MVK, DGKH, ATG14, STRADB, RPS6, FZD3, CXCR3

Column: 41598_2021_97319_MOESM13_ESM.xlsx-darkturquoise-Unnamed_19
Caption: preserved Rb-modules and were similar to the results of the relevant modules (Supplementary File **S13**)  Supplementary File S13
Genes (22): NUMB, ITGB4, EFNA1, LRP2, BMP4, MTMR1, GM2A, NHERF2, B3GNT5, PPP2R2B, CDH1, P2RY2, DKK1, DHRS3, SIX1, DEGS2, PTPRF, ABCC3, ST14, ALDH3A2, BCAT2, NRG2

Column: 41598_2021_97319_MOESM3_ESM.xlsx-non-preserved_modules-Supplementary_File_S3_Number_of_all_TFs_and_lncRNAs_in_non-preserved_modules
Caption: AnimalTFDB database, a total of 682 TFs were identified in the Rb-modules (Supplementary File **S3**)  Supplementary File S3
Genes (223): ZNF581, APOL3, ZNF70, HOXA4, ZNF827, HNF1A, GMEB2, SETBP1, ZNF268, TWIST1, NFIB, CENPT, ZNF32, MEIS3, ZNF786, MEOX1, HMGXB4, DDIT3, ZNF133, THAP5, ZNF516, ZBTB35, TFAP4, ZNF335, ESR1, HOXA3, SOX13, ZNF532, ZNF576, ZNF414, PBX4, YEATS4, ZFP62, MZF1, TFB1M, ZNF484, ZNF140, ZNF227, ZNF777, PATZ1, WDHD1, FOXN3, BNC2, ZNF879, ZNF45, HOXD11, ZNF12, TCF7, GATA2, HESX1, TGIF2, ZFHX2, HOXA6, HOXD1, CSDC2, ZNF367, ZNF862, NR2F2, ZNF608, ZBTB18, MEIS1, TP53, CREBZF, NR1D1, MEF2C, ZKSCAN1, CARF, TULP2, SNAPC4, ZNF692, SRF, NR3C2, MYB, ZNF177, POU6F1, ZNF181, ZNF432, MGA, ZKSCAN2, ZNF16, HOXD4, ZNF34, ZNF311, MECOM, ZBTB5, HOXB2, ZNF169, ZKSCAN7, HMGB3, ZNF345, ZNF789, LYL1, ZNF644, ZNF362, GLI2, RFX7, PRDM10, MSX2, ZNF239, MEOX2, HOXB5, HOXD10, ZNF653, ZNF25, ZNF613, ZNF19, LCORL, IKZF2, ZNF236, ZNF713, ZBTB48, EBF3, E4F1, ZNF7, ZNF674, ZNF623, ZNF500, AFF2, THRA, CASZ1, ZNF202, ZNF354B, ZNF518A, KMT2C, MYBL1, HOXD9, NR6A1, HSF4, ZNF182, ZNF331, ZBTB12, ZNF512B, ZFX, ZNF391, ZNF688, ZBTB40, ZNF263, ZNF214, ZNF395, ZKSCAN8, ZNF48, RCOR3, ZFPM2, ZBTB41, RORC, TULP1, MYSM1, ZNF605, MEIS2, GTF2IRD1, HOXC10, DBP, GTF2IRD2, ZBTB25, HOXD3, TET2, ZNF280B, ZNF286A, HOXB3, RFX2, SOX15, SATB1, FOXP4, PBX1, RFXANK, RBAK, ZNF219, ZNF354C, ZNF354A, ZSCAN25, ZNF397, ARID2, THAP12, MEF2B, ZNF394, NFYC, NFATC3, ZNF197, ZNF473, ZNF84, ZNF454, ZNF784, GATA3, ZNF382, AR, ZNF445, ZSCAN26, ZFAT, SIX5, PAXBP1, ZNF180, TERF1, JUN, HSF2, ZNF212, ZNF502, TEF, ZNF175, ZNF596, TCF23, ZNF527, ZNF383, NFIX, KLF12, ZNF292, MLLT10, ZNF184, HOXA5, HIVEP1, ZBTB39, ZBTB26, ZNF567, ZNF554, ZNF606, ZNF135, ZNF467, EBF1, ZNF329, THAP9, ZNF404, ZNF711, ZNF672, OVOL2

Column: 41598_2021_97319_MOESM3_ESM.xlsx-non-preserved_modules-Unnamed_3
Caption: AnimalTFDB database, a total of 682 TFs were identified in the Rb-modules (Supplementary File **S3**)  Supplementary File S3
Genes (64): OSR1, HOXC6, ZNF383, SOX17, MESP2, OVOL1, NFATC4, TP73, DLX5, SLC2A4RG, ZNF423, BMAL1, BARX2, ZHX1, GLI1, FOXJ1, ZNF782, PAX2, MSX1, HMG20A, HOXA7, NFIA, RCOR2, ZNF385B, ID1, STAT5B, TSC22D1, HOXB7, TAL1, NR0B1, CENPS, HLF, GLI3, PRDM6, SALL1, OSR2, TOX, PPARA, TBX6, PRDM16, ZNF555, PBX3, BCL6B, SREBF2, FOXA2, ZNF41, FOXP3, GATA6, RXRG, ESR2, DLX6, HOXB4, ZSCAN31, HOXB9, SPDEF, ZFP2, UBTF, IKZF4, TFDP2, MIDEAS, ZNF215, RARG, CREB3L4, TCF21

Column: 41598_2021_97319_MOESM3_ESM.xlsx-non-preserved_modules-Unnamed_18
Caption: AnimalTFDB database, a total of 682 TFs were identified in the Rb-modules (Supplementary File **S3**)  Supplementary File S3
Genes (26): NFE2, ETS1, ZNF436, FOSB, KLF4, POU2F2, AKNA, REL, NR4A3, ZFP36, STAT1, CARHSP1, PLEK, EGR2, MAX, NR4A2, ZNF296, LBX2, TSC22D3, IKZF1, ETV3, VDR, NR4A1, ETV1, GRHL3, CREM

Column: 41598_2021_97319_MOESM3_ESM.xlsx-non-preserved_modules-Unnamed_21
Caption: AnimalTFDB database, a total of 682 TFs were identified in the Rb-modules (Supplementary File **S3**)  Supplementary File S3
Genes (5): ZBTB46, GLIS2, NFIC, SOX18, JDP2

Column: 41598_2021_97319_MOESM3_ESM.xlsx-non-preserved_modules-Unnamed_30
Caption: AnimalTFDB database, a total of 682 TFs were identified in the Rb-modules (Supplementary File **S3**)  Supplementary File S3
Genes (14): PURG, NFE2L1, TEAD2, CSRNP2, TCF3, TFCP2L1, CDIP1, ZMAT3, ZFHX4, FOXL2, ZBTB20, HAND2, SOX4, SMARCA1

Column: 41598_2021_97319_MOESM3_ESM.xlsx-non-preserved_modules-Unnamed_33
Caption: AnimalTFDB database, a total of 682 TFs were identified in the Rb-modules (Supplementary File **S3**)  Supplementary File S3
Genes (11): KLF15, ZNF319, ZNF142, ZFPM1, ZNF444, HIC1, ZNF575, MXD4, ZNF580, NR2F6, ZXDC

Column: 41598_2021_97319_MOESM3_ESM.xlsx-non-preserved_modules-Unnamed_36
Caption: AnimalTFDB database, a total of 682 TFs were identified in the Rb-modules (Supplementary File **S3**)  Supplementary File S3
Genes (8): NR1D2, MKX, HOXC4, PAX8, ZFHX3, FOXO4, PBRM1, EHF

Column: 41598_2021_97319_MOESM3_ESM.xlsx-non-preserved_modules-Unnamed_39
Caption: AnimalTFDB database, a total of 682 TFs were identified in the Rb-modules (Supplementary File **S3**)  Supplementary File S3
Genes (14): XBP1, ZBTB7B, MIER2, RARA, RREB1, TEAD3, NFATC2, RARB, ZNF628, ZBTB42, CREB3L1, ZNF213, ZNF165, ZNF304

Column: 41598_2021_97319_MOESM3_ESM.xlsx-non-preserved_modules-Unnamed_45
Caption: AnimalTFDB database, a total of 682 TFs were identified in the Rb-modules (Supplementary File **S3**)  Supplementary File S3
Genes (8): ZNFX1, MXI1, IRF7, PARP12, LTF, FOXA1, ELF3, ZNF705A

Column: 41598_2021_97319_MOESM3_ESM.xlsx-non-preserved_modules-Unnamed_48
Caption: AnimalTFDB database, a total of 682 TFs were identified in the Rb-modules (Supplementary File **S3**)  Supplementary File S3
Genes (152): MEF2D, ZNF217, ZHX2, KHSRP, IRF8, MAFF, TFEC, ZNF276, IRF3, ETS2, ARID5A, FOXP1, PPARD, FOXO1, SPI1, WT1, ATF6, ZBTB7A, FOS, KLF10, SMAD2, RELB, ELK3, ZNF774, ZEB1, DLX4, LITAF, RUNX2, GABPA, TBX3, HMGXB3, SMAD7, RXRA, TAX1BP1, PHTF1, TULP4, PLSCR2, TSHZ1, FOSL2, ZBTB34, ARID5B, TSC22D4, ZNF787, THRB, ATOH8, ATF4, EGR3, MXD1, NFATC1, ATF3, CSRNP1, TBX15, RUNX1, ZBTB37, MLXIP, RORA, EPAS1, ZNF566, MAFG, FOSL1, FOXF1, HHEX, ZMIZ2, BATF3, PLAGL1, ARNT, TFAP2A, CIZ1, NFKB1, HIF1A, STAT2, THAP1, RERE, IRX3, GLMP, MSC, SMAD3, EBF4, YBX1, BATF2, KLF9, TSHZ2, ZFP36L2, ZNF697, STAT3, MAFK, KLF3, RUNX3, HOXA13, TBX2, MAF, MAFB, HOPX, TMF1, HEYL, ESRRA, ZFP36L1, IRF2, YBX3, BHLHE41, KLF7, IRF5, ZNF469, SATB2, BLZF1, MLXIPL, CREB3L2, HIVEP3, ZNF621, ELF4, SMAD6, IRF9, BHLHE40, ETV6, HMGB2, NR5A2, NR3C1, USF2, SIX3, TGIF1, ETV5, JUNB, PRDM1, AHR, STAT6, TSC22D2, SNAI1, CEBPE, CBFB, CDC5L, PRRX2, BATF, ARID3B, DNAJC1, ARID3A, NFKB2, HMGA1, TEAD4, TFAP2C, IRF1, EGR1, NR1H3, BACH1, BARX1, E2F3, E2F5, KLF16, ZMIZ1, LRRFIP2, BCL6, HIVEP2, ETV4

Column: 41598_2021_97319_MOESM3_ESM.xlsx-semi-preserved_modules-Supplementary_File_S3_Number_of_all_TFs_and_lncRNAs_in_semi-preserved_modules
Caption: AnimalTFDB database, a total of 682 TFs were identified in the Rb-modules (Supplementary File **S3**)  Supplementary File S3
Genes (32): ZNF280C, BAZ2B, NR2C2, HOXC11, SMARCC1, DMTF1, MIER3, ZFP57, ZNF10, ELF5, ZNF770, TEAD1, EMX2, ZFP3, USF3, LCOR, ZBTB10, POU2F1, PRDM5, ZNF654, ZNF75D, ZNF277, TUB, SOX5, ZBTB8A, NFE2L2, ZNF641, ZNF449, MYEF2, NFE2L3, THAP6, CREBRF

Column: 41598_2021_97319_MOESM3_ESM.xlsx-semi-preserved_modules-Unnamed_3
Caption: AnimalTFDB database, a total of 682 TFs were identified in the Rb-modules (Supplementary File **S3**)  Supplementary File S3
Genes (8): RBPJ, FOXN2, ID2, ELK4, LYAR, AFF4, LHX6, CREB1

Column: 41598_2021_97319_MOESM3_ESM.xlsx-semi-preserved_modules-Unnamed_6
Caption: AnimalTFDB database, a total of 682 TFs were identified in the Rb-modules (Supplementary File **S3**)  Supplementary File S3
Genes (7): THAP2, LRRFIP1, FOXO3, PITX1, HOXA1, FOXA3, ASCL2

Column: 41598_2021_97319_MOESM3_ESM.xlsx-semi-preserved_modules-Unnamed_12
Caption: AnimalTFDB database, a total of 682 TFs were identified in the Rb-modules (Supplementary File **S3**)  Supplementary File S3
Genes (7): E2F4, SP2, AFF1, TCF12, MTF1, TFE3, SREBF1

Column: 41598_2021_97319_MOESM3_ESM.xlsx-semi-preserved_modules-Unnamed_15
Caption: AnimalTFDB database, a total of 682 TFs were identified in the Rb-modules (Supplementary File **S3**)  Supplementary File S3
Genes (8): ZNF503, THAP11, ZNF570, ZNF174, ZNF235, ZNF438, ZBTB16, ZNF584

Column: 41598_2021_97319_MOESM3_ESM.xlsx-semi-preserved_modules-Unnamed_18
Caption: AnimalTFDB database, a total of 682 TFs were identified in the Rb-modules (Supplementary File **S3**)  Supplementary File S3
Genes (11): ZEB2, TSHZ3, SNAI2, BAZ2A, SIX2, PKNOX2, FOXK2, ZNF618, ELK1, PKNOX1, ZNF792

Column: 41598_2021_97319_MOESM3_ESM.xlsx-semi-preserved_modules-Unnamed_21
Caption: AnimalTFDB database, a total of 682 TFs were identified in the Rb-modules (Supplementary File **S3**)  Supplementary File S3
Genes (5): MITF, FOXP2, FLI1, HBP1, HES2

Column: 41598_2021_97319_MOESM3_ESM.xlsx-semi-preserved_modules-Unnamed_24
Caption: AnimalTFDB database, a total of 682 TFs were identified in the Rb-modules (Supplementary File **S3**)  Supplementary File S3
Genes (11): E2F1, GCFC2, SOX8, SFPQ, TRERF1, JARID2, ZSCAN12, MYRF, PRRX1, TCF19, GZF1

Column: 41598_2021_97319_MOESM3_ESM.xlsx-preserved_modules-Supplementary_File_S3_Number_of_all_TFs_and_lncRNAs_in_preserved_modules
Caption: AnimalTFDB database, a total of 682 TFs were identified in the Rb-modules (Supplementary File **S3**)  Supplementary File S3
Genes (5): ZNF750, IRF6, ZBTB7C, GLIS1, SIX1

Column: 41598_2021_97319_MOESM3_ESM.xlsx-preserved_modules-Unnamed_3
Caption: AnimalTFDB database, a total of 682 TFs were identified in the Rb-modules (Supplementary File **S3**)  Supplementary File S3
Genes (16): FIZ1, SOX10, GFI1, TBX21, TOX2, GPBP1L1, SPIB, IKZF3, BHLHA15, IRF4, KLF5, ZNF831, E2F2, APOL3, EOMES, FOXS1

Column: 41598_2021_97319_MOESM3_ESM.xlsx-preserved_modules-Unnamed_6
Caption: AnimalTFDB database, a total of 682 TFs were identified in the Rb-modules (Supplementary File **S3**)  Supplementary File S3
Genes (14): HNF1B, TRPS1, ZFP1, RCOR1, NSD2, HES1, MXD3, MYBL2, CEBPZ, CENPA, SETDB2, MIS18BP1, E2F8, DLX3

Column: 41598_2021_97319_MOESM3_ESM.xlsx-preserved_modules-Unnamed_9
Caption: AnimalTFDB database, a total of 682 TFs were identified in the Rb-modules (Supplementary File **S3**)  Supplementary File S3
Genes (6): TFCP2, NRF1, FOXM1, DZIP1, NPAS2, MYCL

Column: 41598_2021_97319_MOESM15_ESM.xlsx-miranda_output-Unnamed_2
Caption: biological connection between mb-modules and non-preserved Rb-modules, the target prediction was performed (Supplementary File **S15**)  Supplementary File S15
Genes (526): DNAAF19, KCNMA1, DIPK2A, RASIP1, PRRG1, ENTPD3, GNAO1, HOXB9, TAMM41, SPSB3, OSCP1, ARL2, ENOX1, CCDC180, SLC27A3, HEPACAM, SLC19A1, CYP39A1, CAPSL, ECH1, ANKRD65, FOXA2, RNF43, METTL15, HLF, ALS2, ADAMTS12, HMG20A, SCN1B, SEC62, MVD, SHMT1, BORA, ACSM1, DCUN1D2, WIF1, ID1, KCNIP3, SRRT, MGAT5, CCDC40, DYNC1I1, ARHGEF3, TM7SF2, PGM5, NDUFA11, MSX1, MARVELD1, HYCC1, RCAN2, C1QL1, DZANK1, ARMC9, DLX6, SLC11A2, AGT, ARMC2, PLK1, ESR2, SCARA5, TPSB2, COMP, GSE1, F11R, DVL2, CNTNAP1, TMEM177, PMCH, SPAG1, RXRG, CHRND, THBS3, FGFR3, SPATS1, FAM13A, ATP2A1, MAP1A, CACNB1, TTLL10, ROR2, SLX4IP, SREBF2, GTPBP1, NDN, TCF21, ROPN1L, LRRC46, SNU13, TRIM2, TMEM266, CENPM, ENKUR, DRC10, NR0B1, CHAC2, MAP3K7CL, DCDC1, KIF6, JAZF1, TFPI2, TKFC, ZCCHC3, OSR2, PARVA, EPHX2, CYP4B1, ANKRD54, RUNX1T1, GGT1, RALGPS1, SMIM10, CELF6, UBTF, GRTP1, PI15, NEK11, NECAB3, NAA38, TGM2, IVD, LPAR4, SLC25A13, STRA6, PALS1, CAMSAP3, LRRC51, NOTCH3, PPP1R16B, PLAC9, PROB1, CHN1, GOLPH3L, FAM234A, HMGN1, HIF3A, PPM1N, NEK4, DCAKD, HPCAL4, ZNF423, NACC1, SAXO4, CSPG5, PDXP, MSMO1, LRATD1, HIPK4, OGN, BRAT1, MYO5C, STARD7, KCNJ8, ENO4, SORBS2, LRRC10B, DPYSL3, RIBC1, ISOC2, SLC1A1, SLC6A1, DIPK1B, CAPN5, SAXO2, CFAP119, RAB36, TMEM150C, PTMS, RNF180, CFAP77, BARD1, SERTAD2, PPP1R1B, DHCR7, RGS6, DCDC2B, IGFBP6, HSD17B7, MCM6, AGFG2, ODAD4, SERPINA5, RBBP8NL, PTCH1, CCDC61, LSM6, CYB561, TMEM35A, HDAC4, SPDEF, GALNT16, TPST1, GINS3, SLC22A3, MDH1B, MCC, PRXL2B, EFHC1, STRBP, GSTT4, ENPP1, CUEDC1, DLX5, ABCD3, BLOC1S6, WWP2, FDFT1, TOX, TUBB4B, ARHGEF15, PCBD1, FARP2, DNAI3, HSD11B2, PCCB, XPO1, CLXN, DPF1, ESRP1, YDJC, LYNX1, TESK2, ARL4D, MPPED2, SAMD15, CYP2B6, MSTN, ARHGDIG, DNAJB13, TSPAN7, RNF144B, NFIA, DNMBP, SPC24, PKP2, FGF10, RIBC2, FOXJ1, RCOR2, VPS9D1, ORMDL3, FNTB, ZNF383, IAH1, CDHR3, PRSS35, THOP1, PRSS16, TRAPPC2, USP11, HSD17B13, ANKRD10, CDC42EP4, CFAP100, CHMP4C, PFKFB2, RHOJ, TMOD2, AK7, BMAL1, DNAI4, PRR3, GPHN, RARG, B3GNT3, ADAT2, FBXO17, AP3M2, ODAD3, SVOP, TMEM88, RASEF, STMND1, TBXA2R, ABCB9, CENPS, NDUFAF5, ERICH2, CHRNB1, ITPR2, RFC2, CDK18, DMGDH, COPZ2, GASK1B, SCN2B, ANP32E, PAX2, FAM169A, PENK, FBXO36, TP53I11, ADGRB2, PRR15L, GSTM1, S100B, SCRN1, JAG2, GUCY1B1, POLR1H, DHODH, ATP2A3, SH3BGRL2, HOXB7, KDF1, TSC22D1, FUT1, EXTL1, ITGB8, CFAP45, PRMT2, THEM6, MB, RAPGEF3, BCAS4, IFT70A, NSG1, LYRM9, SLC20A2, CFAP126, CASKIN2, CHODL, QTMAN, TAL1, DKC1, CNTNAP4, SLC35A3, TEKT2, HOXB8, CAPS, ZHX1, BAIAP2, MAPK15, CACNA2D2, TRPM3, GNG3, PRC1, SPDYC, CASTOR1, GGACT, DRC4, PRDM6, GRB7, NXN, PPM1K, IGF2, TADA1, CCNF, CCDC78, PIK3R1, CRY2, ADCY5, RNFT2, SMIM5, PHKA1, CCDC13, LNX2, CFAP57, DPH5, NPM3, VWA7, AQP4, NME5, AGRN, LRAT, B9D2, NFATC4, RUVBL2, NPTXR, NTF4, CDC14A, CALCOCO2, STXBP1, GGT6, LSS, CRCP, ADAM15, TPPP3, RECK, DENND2A, TMEM163, MAST4, HIRIP3, GLRB, PLA2G3, MAOA, ESPNL, NRM, MPZ, ADAMTS19, PTCH2, SFTA2, SLC7A4, SCN2A, RNASEH2A, NUDT16, FOXP3, ABHD1, STK33, SLC6A20, CHRDL1, SPATA33, NIPSNAP3A, DNAI2, FAM117A, SPATA18, EOGT, CRY1, DOLPP1, AFAP1L1, FANK1, CDIN1, ABAT, KCNMB2, DTYMK, EBP, RAD51D, MMP16, SYBU, FAM171B, NTF3, MFSD6L, SERPINB6, SPACA9, TSPAN13, SDR16C5, OSR1, HDAC10, SLC60A1, RTN4RL1, CRYBG2, RADX, TSNAXIP1, ZMYND12, SRPK3, NPY, ANAPC13, SACK1B, DAW1, DHRS13, HOXC6, HOMER1, PHYH, DBI, STAT5B, SPEF1, JAK3, CDO1, MISP3, SH2D3A, ANKRD66, TAT, MORN5, LARGE2, NXPE3, NYNRIN, CALM3, MTHFD2L, ROBO1, GLI3, ADGRD1, SEC14L4, CCDC188, GSTA4, CORO2B, TMEM151B, CACYBP, KIAA2012, CKB, RMI2, SLC35F3, ZFAND4, ACOT2, CBX8, FKBP4, TP73, JAKMIP2, CBX6, AIG1, TRAPPC6A, ITPRID2, ARMC6, CFAP157, NEFH, GCSH, SLC6A16, DACT2, EXO1, IHH, MPZL3, TMEM231, ADD3, DRC11, ATP5MC1, CELSR2, KANK2, CHDH, LRRC23, ANP32A, LONRF3, STYK1, SLC25A12, EID1, OVOL1, TDRKH, CHST1, PEF1, CCDC3, APBB1, RASSF7, TGFBR3, HPN, GCAT, GPT2, HOXB4, SOBP, SASH1, NUDT5, ST7, WNT2B, MCRS1, PRDX6, MCOLN3, AIFM3, SOX17, NUDT1, DIPK1C
